Paper: PMC11414920
Source: Rummagene, which extracts columns of genes from supplementary tables. Genes are given as human symbols even where the study used another organism, and not in the table's order.

Column: pbio.3002802.s009.xlsx-DE_genes_DOWN_0_min-Gene_name_or_Symbol
Genes (23): SEC61B, HSPE1, TIMM17A, NEK1, ANAPC11, COX6B1, TRA2B, MPHOSPH10, RPN1, SF1, GLRX, RPL34, DMC1, ALDOB, MCM5, EIF3A, RPS11, HMGB2, PTGES3, GAPDH, RAD51, UBC, RPS18
